Paper: PMC11913338
Source: Rummagene, which extracts columns of genes from supplementary tables. Genes are given as human symbols even where the study used another organism, and not in the table's order.

Column: IJPharm-56-396.nxml-Table_2-Target_ligand
Genes (10): EP300, ESR1, MAPK1, MAPK14, MAPK3, MAPK8, NR3C1, RELA, STAT3, TP53
